Paper: PMC8042271 (part 8 of 8)
Source: Rummagene, which extracts columns of genes from supplementary tables. Genes are given as human symbols even where the study used another organism, and not in the table's order.

Column: Table_1.xlsx-VenousEndothelial_IPFvSSC-Unnamed_0
Caption: Click here for additional data file
Genes (2476): AAK1 AAMP AASS ABCB1 ABCC4 ABCC8 ABCE1 ABCF1 ABCG2 ABHD14B ABI1 ABI2 ABI3BP ABL2 ABLIM3 ABR ACADVL ACBD3 ACER3 ACIN1 ACO1 ACOT13 ACOT7 ACSL4 ACTL6A ACTN4 ACTR3 ACTR6 ACVRL1 ACYP1 ADAM10 ADAM17 ADAM9 ADAMTS4 ADAMTS6 ADARB1 ADD1 ADGRA2 ADGRF5 ADGRG1 ADGRG6 ADGRL4 ADIPOR2 ADNP ADPRS ADRB1 ADSS2 AFAP1 AFAP1L1 AFDN AFF1 AFG3L2 AFTPH AGAP3 AGFG1 AGFG2 AGGF1 AGO2 AGO3 AGPAT1 AGPAT3 AGPS AGTRAP AHCTF1 AHNAK AHNAK2 AIM2 AKAP12 AKAP19 AKAP8L AKAP9 AKR1B1 AKR7A2 AKT3 ALAS1 ALCAM ALG13 ALKBH5 ALOX5AP ALPK1 ALPL AMOTL2 ANAPC13 ANAPC5 ANGPTL4 ANKH ANKLE2 ANKRD17 ANKRD26 ANKRD28 ANKRD33B ANKRD36C ANKRD37 ANKRD50 ANO10 ANO2 ANO6 ANP32E ANTKMT ANXA2R ANXA3 AOPEP AP2B1 AP3B1 APAF1 APBB2 APC APEX1 APOC1 APOE APOL1 APOL2 APOLD1 APPBP2 APPL1 AQP3 AQR ARAP2 ARAP3 ARB2A ARC ARCN1 ARF3 ARF4 ARFGEF1 ARFGEF2 ARFGEF3 ARFIP1 ARGLU1 ARHGAP17 ARHGAP20 ARHGAP23 ARHGAP29 ARHGAP31 ARHGAP5 ARHGEF12 ARHGEF2 ARHGEF7 ARID1A ARID4A ARID5B ARL13B ARL3 ARL4D ARL5B ARL8A ARMC1 ARMC8 ARMCX1 ARPP19 ARRB1 ARSB ART4 ASAP2 ASCC2 ASCC3 ASH1L ASS1 ATAD1 ATAD2 ATE1 ATF2 ATF6 ATF7IP ATG2A ATG2B ATG4B ATG7 ATL2 ATM ATOH8 ATOSA ATP11A ATP11C ATP2B4 ATP2C1 ATP6V0D1 ATP6V0E1 ATP6V1A ATP6V1B2 ATP7A ATP8B1 ATRX ATXN2 ATXN2L ATXN7L3B AVPI1 AZIN1 B3GAT3 BAALC BACE2 BACH1 BAIAP2L1 BATF2 BAZ1B BAZ2A BAZ2B BBIP1 BCAP29 BCCIP BCKDK BCL7C BCLAF1 BDKRB2 BDP1 BEND7 BHLHE40 BICD2 BID BIRC2 BIRC3 BIRC6 BLOC1S4 BLOC1S6 BLTP1 BLZF1 BMP2 BMPR2 BMS1 BNIP2 BNIP3 BOD1L1 BPGM BPNT2 BPTF BRD10 BRD7 BROX BSDC1 BST2 BTBD10 BTN3A3 BZW1 BZW2 C12orf43 C15orf40 C19orf25 C19orf33 C19orf53 C1GALT1C1 C1QA C1QB C1R C1S C1orf115 C1orf174 C1orf56 C21orf91 C5orf24 C6orf89 CAB39 CADM3 CADPS2 CALCOCO1 CALCOCO2 CALCRL CAMKK2 CAMSAP2 CAND1 CANT1 CANX CAP1 CAPRIN2 CARD6 CASP1 CASP10 CASP3 CASP8AP2 CAST CAVIN1 CBL CBLL1 CBR3 CBR4 CBX1 CBX3 CBX5 CBX6 CBY1 CCAR1 CCDC137 CCDC14 CCDC167 CCDC186 CCDC3 CCDC32 CCDC47 CCDC50 CCDC6 CCDC68 CCDC93 CCL15 CCL18 CCL20 CCL23 CCN1 CCN2 CCND1 CCNK CCNL2 CCNT1 CCNT2 CCPG1 CCRL2 CCS CCT2 CCT6A CD14 CD164 CD2AP CD302 CD34 CD40 CD46 CD47 CD55 CD68 CD82 CD93 CDC16 CDC27 CDC37L1 CDC40 CDC42BPB CDC42EP1 CDC42EP3 CDC50A CDC73 CDK11B CDK13 CDK17 CDK2AP2 CDK4 CDK5RAP2 CDK5RAP3 CDKN1A CDKN1B CDV3 CEBPG CEBPZ CEBPZOS CENPC CENPX CEP112 CEP135 CEP170 CEP20 CEP290 CEP350 CEP57 CEP63 CERT1 CFAP97 CGAS CGRRF1 CH25H CHCHD5 CHD1 CHD2 CHD3 CHD4 CHD6 CHD8 CHFR CHM CHMP1A CHN1 CHORDC1 CHPT1 CHST11 CHTOP CIAPIN1 CIMAP1B CISD2 CITED2 CITED4 CKAP4 CKLF CLCN3 CLEC3B CLIC4 CLINT1 CLIP1 CLK1 CLK3 CLK4 CLN5 CLOCK CLPP CLPTM1 CLPX CMSS1 CMTM3 CMTM8 CNN3 CNOT1 CNOT11 CNOT12 CNOT6L CNOT9 CNPY3 CNST CNTLN CNTNAP3B COA6 COBLL1 COG4 COL18A1 COL3A1 COMMD2 COP1 COPRS COPS2 COPS4 COTL1 COX20 CPD CPE CPLANE1 CPNE2 CPNE3 CPSF2 CPSF6 CPSF7 CRACDL CRACR2B CRCP CREB1 CREBBP CREBZF CRELD1 CRIM1 CRLS1 CRTAC1 CRTAP CRYBG3 CSE1L CSF1 CSF3 CSGALNACT1 CSNK1E CSNK1G3 CSPP1 CSRNP1 CSRP2 CSTF2T CSTF3 CTBP2 CTDSP1 CTDSPL2 CTNNA1 CTNNAL1 CTR9 CTSC CTSD CTSH CTSS CTTNBP2NL CUL1 CUL4B CUL5 CUTA CWC22 CXCL1 CXCL10 CXCL11 CXCL12 CXCL3 CXCL8 CYB5B CYB5D2 CYB5R1 CYB5R3 CYBRD1 CYP1B1 CYP20A1 CYSLTR1 CYTH2 DACH1 DAP DAPK1 DAXX DAZAP1 DBN1 DCAF10 DCAF13 DCAF5 DCP1A DCP2 DCTD DCTN1 DCTN4 DCUN1D4 DDHD2 DDIT4 DDX17 DDX39A DDX39B DDX3X DDX3Y DDX50 DDX56 DDX6 DDX60 DDX60L DEDD DEF8 DEK DELE1 DENND10 DENND4C DENR DEXI DFFA DGCR6L DGKH DGKZ DHPS DHX15 DHX33 DHX36 DHX40 DHX9 DIAPH2 DIDO1 DIMT1 DIP2A DIPK1B DIPK2B DIS3 DIXDC1 DKC1 DLG1 DMAC2L DMAP1 DMTF1 DMXL1 DNAAF9 DNAJB1 DNAJB12 DNAJB4 DNAJB9 DNAJC10 DNAJC13 DNAJC4 DNAJC7 DNAJC8 DNASE1L3 DNASE2 DNM1L DNM3 DNMBP DNMT1 DNTTIP1 DNTTIP2 DOCK1 DOCK4 DOCK9 DPF2 DPP8 DPY19L1 DPY19L4 DPY30 DPYD DR1 DST DSTYK DUSP1 DUSP16 DUSP5 DUSP6 DYNC2I1 DYNLT3 DYRK1A E2F4 ECD EDEM2 EDEM3 EDN1 EEA1 EEF1AKMT2 EFEMP2 EFNB2 EFR3A EGFR EGLN1 EHBP1 EHBP1L1 EHD1 EHD2 EHMT1 EIF1AY EIF2AK1 EIF2D EIF2S2 EIF3A EIF3J EIF4E EIF4EBP2 EIF4G1 EIF4G3 ELF1 ELK3 ELK4 ELL2 ELMO1 ELN ELOA ELP2 EMC10 EMC2 EMCN EML1 EML2 EML3 EML4 EMP3 ENAH ENDOD1 ENO1 ENOPH1 ENOSF1 ENOX2 ENPP4 EP300 EPB41L3 EPB41L4A EPB41L5 EPC1 EPC2 EPHA2 EPHA4 EPN2 EPOP EPRS1 EPS8 EPSTI1 ERAP1 ERAP2 ERC1 ERCC6L2 ERGIC1 ERICH1 ERRFI1 ESAM ESCO1 ETHE1 ETS1 ETS2 ETV3 ETV6 EXOC1 EXOC4 EXOC5 EXOC6 EXOC6B EXOC8 EXOSC1 EXOSC10 EXOSC4 EXOSC6 EYA3 EZR F2R F8 FABP4 FABP5 FADS3 FAF2 FAHD1 FAM107A FAM114A2 FAM168B FAM171A1 FAM174A FAM174C FAM204A FAM228B FAM234A FAM43A FAM76B FAM89B FAM8A1 FAM91A1 FAR1 FARP1 FARS2 FARSB FASTK FASTKD2 FBP1 FBRS FBXL3 FBXL5 FBXL7 FBXO21 FBXO3 FBXO34 FBXO9 FCER1G FCHO2 FDFT1 FEM1C FER FERMT2 FGD4 FGD6 FGF18 FGL2 FHIP2A FHL1 FJX1 FKBP10 FKBP1A FKBP1B FKBP5 FKBP8 FLI1 FLII FLNA FLT1 FMNL3 FN1 FNBP1 FNBP1L FNBP4 FNDC3A FNDC3B FOSB FOXF1 FOXN2 FOXO1 FRG1 FRMD8 FRYL FSAF1 FSTL3 FTL FTSJ3 FUBP1 FUBP3 FUCA2 FXR1 FXYD6 FYTTD1 FZD6 G2E3 G3BP1 G3BP2 GABBR1 GABPA GABPB1 GADD45G GALNT1 GALNT11 GALNT15 GANAB GAPVD1 GASK1B GATA2 GATAD2A GBP1 GBP4 GCC2 GCFC2 GCH1 GCHFR GCLM GDE1 GDI1 GET1 GFER GFM1 GGCT GGNBP2 GIGYF2 GIMAP2 GIMAP4 GIMAP5 GIMAP7 GIMAP8 GIPC2 GIT1 GJA5 GLOD4 GLRX2 GLRX5 GLYR1 GMFG GNL3 GNPAT GNPDA2 GNPTG GOLGA4 GOLGA5 GOLGB1 GOLIM4 GOLM1 GOLM2 GOLPH3L GORASP2 GOSR1 GPAA1 GPALPP1 GPATCH2L GPATCH4 GPATCH8 GPBP1 GPBP1L1 GPCPD1 GPD1L GPD2 GPM6A GPR107 GPR108 GPR146 GPS1 GPSM3 GPX4 GRAMD2B GRB2 GRIPAP1 GRK2 GSN GSPT1 GSTM3 GTF2A1 GTF2E2 GTF2H1 GTF3A GTPBP1 GULP1 GXYLT1 GYPC H1-0 H1-2 H2AX H4C3 HACD3 HACL2 HADHA HARS1 HAS2 HAUS2 HBB HBP1 HBS1L HCFC1R1 HCFC2 HDAC1 HDAC2 HDAC7 HDAC9 HDHD5 HEATR1 HECTD1 HECW2 HELZ HERC1 HERC2 HERC4 HGS HHEX HIF3A HILPDA HIP1R HIPK2 HIPK3 HIVEP1 HK1 HLA-A HLA-B HLA-DMA HLA-DPA1 HLA-DPB1 HLA-DQA1 HLA-DQB1 HMGA1 HMGB2 HMGCL HMGN5 HMGXB3 HMOX2 HNRNPA3 HNRNPAB HNRNPD HNRNPL HNRNPLL HNRNPR HNRNPU HOOK3 HP1BP3 HRCT1 HRH1 HS2ST1 HS3ST1 HSCB HSD17B4 HSP90AB1 HSPA2 HSPA4 HSPA9 HSPBP1 HSPD1 HSPH1 HTATSF1 HTR2B HUS1 HUWE1 HYAL1 HYCC2 HYI HYOU1 IARS1 IARS2 ICE1 ICE2 ICMT ID1 IDH3A IDS IER3 IFI27 IFI27L1 IFI27L2 IFI35 IFI44 IFI6 IFIT2 IFIT3 IFITM2 IFITM3 IFNAR1 IFNAR2 IFNGR1 IFNGR2 IFRD2 IFT27 IFT43 IFT52 IFT57 IFTAP IGFBP2 IK IKBKB IKBKG IL13RA1 IL18BP IL18R1 IL1R1 IL32 IL33 IL6ST ILF3 ILK ILRUN IMMT IMPDH2 INF2 INO80 INO80D INO80E INPP4A INPP5K INSIG2 INTS10 INTS11 INTS3 INTS6 IPO11 IPO5 IPO7 IPO8 IPO9 IQGAP1 IRAK1 IRAK3 IRF2BPL IRF3 IRF9 ISCA2 ISG15 ISG20 ISOC2 ITGA1 ITGA3 ITGA5 ITGA6 ITGA9 ITGAV ITGB3BP ITPR2 ITPRID2 ITPRIP ITSN1 ITSN2 IVNS1ABP IWS1 JADE1 JAK1 JCAD JKAMP JMY KALRN KANSL1 KAT6A KAT6B KAZN KCTD10 KCTD12 KCTD20 KDM1A KDM5A KDM5B KDM7A KDR KHDC4 KIAA0232 KIAA1586 KIDINS220 KIF13A KIF22 KIF2A KIF5B KIN KLC1 KLF10 KLF13 KLF2 KLF3 KLF4 KLF8 KLHDC2 KLHL2 KLHL24 KLHL36 KLHL42 KLHL5 KMT2A KMT2C KMT5B KPNA1 KPNA3 KRABD5 KRIT1 KRR1 LAGE3 LAP3 LAPTM4B LAPTM5 LARP1 LARP1B LARP4 LARP4B LARP6 LAS1L LATS1 LATS2 LBR LCN6 LCORL LDB2 LDHA LDLR LDLRAD3 LDLRAD4 LEMD3 LEPR LEPROT LGALS3 LGALS9 LHFPL2 LHX6 LIFR LIMA1 LIMCH1 LIMK2 LIMS1 LIN7C LITAF LIX1L LMBR1 LMBR1L LMBRD1 LMCD1 LMF2 LMO2 LMO4 LNPEP LONRF1 LPCAT2 LPGAT1 LRATD2 LRG1 LRP5 LRP6 LRPPRC LRRC28 LRRC40 LRRC57 LSM12 LSM14A LTA4H LTBP1 LTC4S LTN1 LTV1 LUC7L LUC7L3 LY6E LYPLA2 LYPLAL1 LYRM4 LYSMD3 LYST LYZ MACF1 MAEA MAFB MAFG MAGED1 MAGEH1 MAGI1 MAGI3 MAK16 MALSU1 MALT1 MAN1A1 MAN1A2 MAN1B1 MAN2A1 MAN2C1 MANF MAOA MAP1B MAP2K3 MAP2K4 MAP2K7 MAP3K2 MAP3K3 MAP3K7 MAP4 MAP4K5 MAP7D3 MAPK1 MAPK6 MAPK8 MAPK9 MAPKAP1 MAPKAPK5 MARCO MARK2 MARVELD2 MAZ MBD1 MBD2 MBNL1 MBNL2 MBTPS1 MCAM MCC MCF2L MCL1 MCM3 MCM7 MCMBP MCPH1 MCTP1 MDH2 MDM2 MDM4 MDN1 MECOM MECP2 MED13 MED24 MED29 MED4 MED6 MEF2A MEF2C MEIS2 MET METTL16 METTL21A METTL23 MEX3C MFNG MFSD1 MFSD6 MGAT2 MGAT4A MGP MIA2 MIA3 MICAL3 MICU1 MID1 MIER1 MIF MIGA1 MIMS2 MINDY2 MIS18BP1 MKLN1 MKRN1 MLEC MLLT10 MLLT6 MMAB MMGT1 MMP1 MMP24OS MMP28 MMRN1 MNAT1 MOB1A MOB1B MON1B MON2 MORC3 MORF4L1 MOSMO MOSPD1 MPDZ MPHOSPH10 MPHOSPH6 MPRIP MPST MPZL1 MPZL2 MRE11 MRPL1 MRPL11 MRPL19 MRPL2 MRPL23 MRPL24 MRPL27 MRPL3 MRPL35 MRPL39 MRPL45 MRPL50 MRPS10 MRPS12 MRPS15 MRPS30 MRPS31 MRPS35 MRPS5 MRTFB MSL3 MSRB3 MT-ND4L MT-ND5 MT-ND6 MT1A MT1E MT1M MT1X MT2A MTA1 MTF1 MTF2 MTHFD1L MTHFD2 MTHFD2L MTMR12 MTMR14 MTMR2 MTMR6 MTMR9 MTPN MTR MTREX MTURN MTUS1 MUS81 MXD4 MYADM MYC MYCBP2 MYCT1 MYG1 MYH11 MYH9 MYL9 MYLIP MYO10 MYO1C MYO1E MYO6 MYO9A MYO9B MYOF MYRIP MYSM1 MZT1 N4BP1 N4BP2L2 NAA16 NAA50 NAB1 NABP2 NADK NAE1 NAGA NALF1 NAP1L4 NAPA NAPG NARS1 NAXE NBEAL1 NBL1 NBN NCBP3 NCK1 NCOA3 NCOA7 NCOR1 NCOR2 NDEL1 NDRG4 NDUFS1 NDUFS8 NECAP1 NEDD4 NEDD4L NELFB NELFE NES NEU1 NEURL1B NF1 NFAT5 NFE2L2 NFIL3 NFKBIB NFYC NGDN NGLY1 NHLRC2 NHSL2 NID1 NIN NIP7 NIPA2 NIPBL NIPSNAP3A NIT2 NKTR NLRP1 NME1 NME4 NMRAL1 NMRK1 NMT1 NMT2 NOAZFP NOB1 NOC3L NOL10 NOL11 NOL4L NOL8 NOLC1 NOM1 NOP14 NOSTRIN NPAS2 NPAT NPC2 NPHP3 NPIPB5 NPM3 NPTN NR1H2 NR2C1 NR2C2 NR2F2 NR4A1 NR4A2 NR5A2 NRBP1 NRGN NRIP1 NRP1 NSD1 NSF NSRP1 NSUN2 NSUN6 NT5C2 NT5C3A NT5E NTAN1 NTAQ1 NTHL1 NTN4 NTPCR NUAK1 NUBP1 NUCLEOLIN NUDCD1 NUDCD3 NUDT2 NUDT22 NUDT3 NUFIP2 NUMB NUP214 NUP42 NUP50 NUP54 NUP62 NUS1 NXF1 NXN OAS1 OAS3 OCLN OGDH OGT OLFM1 OPA1 ORAI2 OSBP OSBPL8 OSMR OTC OXSR1 PAICS PAIP1 PAK2 PAK4 PALD1 PALM PALM2AKAP2 PAN3 PANK3 PAPSS2 PATL1 PAWR PAXBP1 PBRM1 PBX1 PCDH1 PCGF2 PCM1 PCMTD2 PCNA PCNX1 PCSK7 PCYOX1 PCYT1A PDCD2 PDCD4 PDCD6IP PDE2A PDE4D PDE6D PDE8A PDHB PDHX PDLIM2 PDLIM5 PDPR PDS5A PDS5B PDZD8 PEAK1 PEDS1 PELI1 PER1 PERP PES1 PEX13 PFDN6 PFKP PGGT1B PGLS PGM2 PGM5 PGP PGRMC2 PHACTR2 PHAX PHC3 PHF1 PHF20L1 PHF3 PHF5A PHF6 PHIP PHLDB1 PHLDB2 PIBF1 PICALM PIGG PIGK PIGP PIGS PIH1D1 PIK3C2A PIK3C2B PIK3C3 PIK3IP1 PIK3R1 PIKFYVE PIM1 PIM3 PIN4 PINK1 PIP4K2A PIP5K1C PIR PITPNA PITPNB PJA2 PKD2 PKHD1L1 PKN1 PKN2 PKP4 PLAAT4 PLAC9 PLAT PLCB3 PLCB4 PLCXD3 PLD3 PLEKHA1 PLEKHA3 PLEKHA7 PLEKHG1 PLEKHO1 PLGRKT PLK2 PLOD3 PLPP5 PLS3 PLSCR4 PLXDC2 PLXNA2 PMAIP1 PMP22 PMVK PNKD PNN PNO1 PNP PNPLA2 PNPLA8 PNPT1 POGLUT1 POLD2 POLK POLR1C POLR2A POLR2B POLR2C POLR2E POLR2H POLR3D POLR3K POM121 POM121C POR POSTN PPID PPIL4 PPIP5K2 PPM1A PPM1B PPP1R10 PPP1R13B PPP1R15A PPP1R15B PPP1R16B PPP1R8 PPP2R2A PPP2R2D PPP2R5A PPP2R5C PPP3CA PPP4R1 PPP4R2 PPP4R3A PPP4R3B PPP6R3 PPT1 PPTC7 PPWD1 PRDM1 PRDM2 PREX1 PREX2 PRKAA1 PRKCSH PRKD3 PRKDC PRKX PROS1 PRP4K PRPF19 PRPF3 PRPF40A PRPF6 PRPF8 PRPS1 PRPSAP1 PRR14L PRRC1 PRRC2A PRRC2B PRRC2C PRXL2A PSEN1 PSENEN PSIP1 PSMB10 PSMB4 PSMB8 PSMB9 PSMD1 PSMD11 PSMD12 PSMD14 PSMD5 PSME3 PSME3IP1 PSME4 PSMG2 PSMG3 PSPC1 PTAR1 PTBP3 PTCD3 PTGDS PTGES2 PTGIS PTHLH PTPA PTPMT1 PTPN11 PTPN12 PTPN13 PTPN14 PTPRA PTPRB PTPRE PTPRM PTRHD1 PTTG1IP PUM2 PUM3 PUS3 PXK PYM1 PYROXD1 QRICH1 QSER1 QSOX1 QTRT1 QTRT2 R3HDM1 R3HDM4 RAB10 RAB14 RAB20 RAB22A RAB28 RAB3GAP1 RAB5C RAB8B RAB9A RABEP1 RABGAP1 RAD51C RAF1 RAI14 RALB RALGAPB RALGDS RAMAC RAMP2 RANBP2 RAP1GDS1 RAP2A RAPGEF1 RAPGEF2 RAPGEF4 RAPGEF5 RAPH1 RARB RARS2 RASA1 RASA4 RASIP1 RASSF1 RASSF3 RASSF8 RASSF9 RB1 RB1CC1 RBBP8 RBCK1 RBFA RBIS RBL2 RBM12 RBM25 RBM28 RBM39 RBM4 RBM6 RBMS2 RBP5 RC3H1 RC3H2 RCC2 RDH11 RDX RECQL RELA RELL1 RESF1 REV3L REX1BD REXO1 REXO4 RFK RFLNB RFTN2 RFX3 RGS16 RHOQ RHOT1 RHOT2 RHOU RIC8A RICTOR RIGI RIMKLB RIOK3 RIOX2 RIPOR1 RLIG1 RLIM RMDN1 RMDN2 RMND5A RMP64 RNASEH1 RNASEH2B RND1 RNF111 RNF125 RNF130 RNF139 RNF149 RNF167 RNF19A RNF216 RNF217 RNF38 RNF6 RNPS1 ROBO1 ROBO3 ROBO4 ROCK2 RORA RPA2 RPAP2 RPF2 RPGR RPH3AL RPL12 RPP25L RPRD1A RPRD1B RPRD2 RPS10 RPS4X RPS4Y1 RPS6KA3 RPS6KB1 RRAGC RRBP1 RRM1 RRP1 RRP36 RRP7A RSBN1L RSF1 RSL1D1 RSPO3 RSRC2 RSRP1 RTL8A RTL8B RTN3 RUFY2 RUFY3 RUVBL2 RWDD4 RXRA RYBP S100A13 S100A4 S100A9 SAE1 SAFB SAMD12 SAMD4B SAMD8 SAMD9L SAMHD1 SASH1 SBNO1 SCAF11 SCAMP3 SCARF1 SCFD1 SCGB1A1 SCGB3A1 SCO1 SCYL2 SDAD1 SDCBP2 SDCCAG8 SDE2 SDF2 SDF2L1 SDR39U1 SEC14L1 SEC16A SEC23A SEC23IP SEC24B SEC31A SEC63 SECISBP2L SEH1L SEL1L SELE SELENON SELL SEMA3F SEMA6B SENP2 SENP6 SENP7 SERBP1 SERINC5 SERPINE2 SERPING1 SERTAD1 SESTD1 SETD2 SETD3 SETD7 SETX SF3A1 SF3B1 SF3B2 SF3B3 SFPQ SFSWAP SFTPA1 SFTPA2 SFTPB SFTPC SGCB SGK3 SGMS1 SGTA SH2B3 SH3BGRL2 SH3D19 SH3GLB1 SH3RF3 SHANK3 SHE SHFL SHLD2 SHOC2 SHPRH SHROOM2 SHROOM4 SIKE1 SIL1 SIN3A SINHCAF SIPA1L2 SIRAL2 SIRT1 SIRT2 SIRT5 SKAP2 SKIL SLAIN2 SLC10A3 SLC12A7 SLC16A3 SLC1A1 SLC20A1 SLC25A24 SLC25A25 SLC25A26 SLC25A28 SLC25A29 SLC25A33 SLC25A37 SLC25A39 SLC25A4 SLC25A46 SLC2A4RG SLC30A9 SLC31A2 SLC35A1 SLC35A3 SLC35A4 SLC35E1 SLC35F5 SLC35G2 SLC37A3 SLC38A10 SLC38A2 SLC39A10 SLC39A14 SLC39A3 SLC39A9 SLC41A1 SLC41A3 SLC4A7 SLC50A1 SLC6A6 SLC75A1 SLC8A1 SLCO3A1 SLFN5 SLK SLMAP SLPI SLU7 SMAD1 SMAD2 SMAD4 SMAD5 SMAD9 SMARCA4 SMARCA5 SMARCAD1 SMARCC2 SMARCD1 SMARCE1 SMC1A SMC3 SMC4 SMC5 SMCHD1 SMCO4 SMDT1 SMG1 SMG6 SMIM10L1 SMIM15 SMNDC1 SMPD1 SMS SMTN SMU1 SNAPC5 SNAPIN SNN SNRK SNRNP40 SNRPA SNRPC SNTB2 SNX14 SNX16 SNX4 SNX5 SNX9 SOAT1 SOCS1 SOCS2 SOCS3 SOD2 SORBS1 SORBS2 SOS1 SOS2 SP110 SP3 SPAG9 SPARCL1 SPART SPATS2L SPCS1 SPEN SPG11 SPG21 SPG7 SPINK5 SPNS1 SPNS2 SPOP SPOPL SPRED1 SPRED2 SPRTN SPRY1 SPRY4 SPSB3 SPTBN1 SPTLC2 SPTY2D1 SQSTM1 SRFBP1 SRGAP2 SRGAP2B SRGAP2C SRM SRP54 SRP68 SRPK1 SRRM2 SRSF11 SRSF5 SRSF6 SRSF8 SSBP2 SSBP3 ST3GAL4 ST6GAL1 ST6GALNAC3 ST8SIA6 STAG1 STAG2 STAMBP STARD4 STARD7 STAT2 STAT6 STAU1 STIM2 STIP1 STK17A STK38L STN1 STRN3 STT3B STX11 STX16 STX18 STX7 STX8 STXBP1 STXBP3 STYX SUCLG2 SUCO SUDS3 SULF1 SULF2 SULT1B1 SULT1C4 SULT1E1 SUN1 SUPT16H SUPT20H SUPT6H SURF1 SUZ12 SVIL SYMPK SYNCRIP SYNE1 SYNE2 SYNE3 SYT15 SYTL4 TAB2 TACC1 TAF1 TAF10 TAF11 TAF15 TAF1B TAF3 TAF7 TAMALIN TANC1 TANC2 TANK TAOK1 TAOK3 TAPBPL TARDBP TARS1 TASOR TASOR2 TAX1BP3 TBC1D12 TBC1D22A TBC1D23 TBC1D4 TBC1D5 TBC1D9 TCAIM TCEA1 TCEAL1 TCEAL9 TCERG1 TCF12 TCF4 TCIRG1 TCTN3 TDG TDRD3 TEAD1 TEAD2 TEN1 TERF2IP TESC TEX261 TFAM TFPI TFRC TGFB1 TGFBR2 TGFBR3 TGIF2 TGS1 THAP12 THAP5 THBS1 THEM6 THOC2 THOC3 THRAP3 THSD7A THUMPD1 THYN1 TIA1 TIAL1 TIAM1 TICAM1 TIMM13 TIPARP TIPE1 TIPRL TJP1 TLCD2 TLE1 TLK1 TLK2 TLN1 TLR4 TM2D2 TM9SF2 TM9SF3 TMEM100 TMEM115 TMEM123 TMEM126A TMEM127 TMEM128 TMEM131 TMEM140 TMEM160 TMEM170A TMEM176A TMEM176B TMEM181 TMEM184B TMEM192 TMEM243 TMEM263 TMEM43 TMEM44 TMEM47 TMEM54 TMEM87B TMEM9B TMF1 TMOD1 TMOD3 TMPO TMTC1 TMTC3 TMX1 TNFAIP1 TNFRSF12A TNFRSF1B TNFSF10 TNKS TNKS2 TNPO1 TNRC6A TNRC6C TNS1 TNS2 TNXB TOB1 TOMM40 TOMM70 TOP2B TOPBP1 TOR1AIP1 TOX2 TP53I3 TPD52 TPK1 TPM4 TPP1 TPR TPST1 TRADD TRAF3 TRIB2 TRIM22 TRIM25 TRIM26 TRIM27 TRIM33 TRIM44 TRIM5 TRIM8 TRIO TRIP11 TRIP12 TRMT11 TRNT1 TRPC4AP TRPM7 TSC2 TSC22D1 TSC22D3 TSHZ1 TSHZ2 TSN TSNAX TSPAN2 TSPYL2 TSR1 TTC14 TTC17 TTC19 TTC28 TTC3 TTL TUBB6 TUBG1 TUBGCP2 TULP4 TUT4 TUT7 TWSG1 TXLNG TXNDC15 TXNIP TXNRD1 TYROBP TZMP1 U2AF2 U2SURP UACA UBA1 UBA5 UBAP1 UBB UBE2E2 UBE2G2 UBE2H UBE2J2 UBE2K UBE2L6 UBE2M UBE2Q2 UBE2S UBE2V2 UBE3A UBE3C UBE4A UBL3 UBLCP1 UBN1 UBR3 UBR4 UBTF UCKL1 UGCG UGGT1 UGGT2 UHMK1 UHRF2 UPF3A UPF3B UQCC4 URI1 URM1 USF2 USF3 USH1C USP10 USP25 USP33 USP34 USP36 USP38 USP39 USP47 USP48 USP53 USP6NL USP7 USPL1 UTP14A UTP18 UTP3 UTP6 UTRN UVSSA VASP VAT1 VBP1 VCAM1 VCL VCPIP1 VEZF1 VEZT VIRMA VKORC1L1 VMA21 VPS13A VPS13C VPS13D VPS26A VPS35L VPS36 VPS4A VPS4B VPS72 VRK2 VTA1 VWA1 WAPL WARS1 WASHC2C WASHC4 WBP11 WBP4 WDFY1 WDFY3 WDR11 WDR26 WDR3 WDR43 WDR48 WDR54 WDR74 WDR75 WDR82 WHAMM WIPF1 WNK1 WRNIP1 WSB2 WWC2 WWP1 WWTR1 XAF1 XIAP XPA XPC XPO1 XPOT XRN1 XRN2 YAP1 YARS1 YES1 YIF1A YIF1B YIPF5 YJU2B YLPM1 YPEL2 YTHDC1 YTHDC2 YTHDF3 YWHAG YWHAZ YY1 ZBED1 ZBTB1 ZBTB10 ZBTB11 ZBTB21 ZBTB35 ZBTB38 ZBTB4 ZBTB44 ZBTB8A ZC3H12A ZC3H13 ZC3H6 ZC3H7A ZC3H7B ZCCHC8 ZCCHC9 ZDHHC14 ZDHHC20 ZDHHC21 ZDHHC3 ZDHHC5 ZFAND1 ZFAND3 ZFC3H1 ZFHX3 ZFP36 ZFP36L1 ZFP36L2 ZFR ZFYVE16 ZFYVE21 ZHX1 ZHX3 ZMAT1 ZMIZ1 ZMPSTE24 ZMYM2 ZMYM4 ZMYND11 ZMYND8 ZNF134 ZNF146 ZNF148 ZNF217 ZNF22 ZNF24 ZNF274 ZNF292 ZNF326 ZNF33A ZNF394 ZNF451 ZNF480 ZNF518A ZNF562 ZNF608 ZNF638 ZNF644 ZNF652 ZNF654 ZNF655 ZNF664 ZNF770 ZNF791 ZNF814 ZNF83 ZNF90 ZNF91 ZNHIT1 ZNRF3 ZRANB1 ZRANB2 ZYX ZZEF1
